Paper: PMC11398671
Source: Rummagene, which extracts columns of genes from supplementary tables. Genes are given as human symbols even where the study used another organism, and not in the table's order.

Column: pone.0308500.s003.pdf-8-Species
Genes (16): GSTA1, GSTA2, GSTA3, GSTA4, GSTA5, GSTM1, GSTM2, GSTM3, GSTM4, GSTM5, GSTO1, GSTO2, GSTP1, GSTT1, GSTT2, HPGDS
